Paper: PMC9556346
Source: Rummagene, which extracts columns of genes from supplementary tables. Genes are given as human symbols even where the study used another organism, and not in the table's order.

Column: 40519_2022_Article_1383.nxml--Unnamed_0
Caption: ME and generic mindfulness were correlated significantly positively (r = 0.6**1**)  Correlation between Generic Mindfulness, Mindful Eating and Maladaptive Eating and Nutrition BehaviorsCHIMEMEtotalANAASEERFATMCONNRSFAE
Genes (6): MMP12, ARSL, ERF, BTG3, PIGL, ATM
